Gene lists read by software from the paper's tables and supplementary files (Rummagene). Names were converted to human gene symbols, whatever the organism studied; row order is not kept.

Genes (1887): KPNA3, RBL2, BAZ1A, MSH3, PKD1L1, COL9A2, GALNT15, RABGGTA, ZNF540, PSMC5, HTRA1, TSC2, ACSF3, SLC35G2, PTPN12, CCDC174, CLEC18C, ANKDD1A, TTC13, FRA10AC1, ACYP2, USP15, GTF2H1, ARHGAP12, KCNAB3, TCTN2, MALL, FARP2, PIK3CB, CDH9, BCL2L1, ARHGEF12, HGS, STAG3, XRRA1, SRA1, DUS1L, KSR1, DMAC2, SPATA7, ZNF773, EPM2A, ZNF233, LEMD3, CBS, FCAR, CREB3L4, PER1, TDRKH, TRAPPC1, HIKESHI, SERINC1, NUTM2E, ERAP2, RNASEL, TAS2R20, OR2AE1, TBC1D5, NUP50, NBR1, CFAP251, MTERF4, TAGLN, TMEM143, CCNB1IP1, MPP3, GRIN3A, IFT122, KIAA1328, MYO18A, RNF212, SLC41A2, NTM, ZFYVE21, RALGPS1, TAS2R13, B3GAT3, ATOSB, HIPK1, NUP88, TMEM128, FANCI, PIGC, MOCS2, FBXO30, MDH1B, POLI, NPIPA2, MYO10, ZNF793, AP1M1, FANK1, TTC3, PACS1, MYO15A, AGAP4, COL6A1, SMN1, MED20, TSGA10, PARP2, CCDC169, SDR39U1, ZNF706, SSBP4, RPL9, COLEC11, WDR75, INO80B, DDX51, NRXN1, MAP4K5, AP2M1, SMAD5, MSTO1, PLA2G6, MGAM, ANKRD36C, ATP6V0B, EEF1A1, KANSL1, C3orf70, SDHAF4, SEC61A2, DMXL2, RNF215, FAM194C, RRN3, TNFSF8, MEIOC, EFCAB13, SNRPB2, TUBG2, MKLN1, CHURC1, PRPF4, ANKRD9, BHLHA15, HSD17B11, RIF1, IGHMBP2, NCAPG, CARD8, POM121C, ELOB, CHFR, ZNF586, PILRB, ZNF417, ZNF415, GNA12, CIAO2A, DDX21, GM2A, ZNF268, ULK3, KRABD5, CNPY3, CDH11, SLC43A1, ARL14EP, IFITM2, NOM1, FLYWCH1, CNTRL, MAPDA, FBXO36, ZNF492, PPP1R16A, SNX5, SYBU, SLX1A, SNX8, TMEM14B, ZNF727, C2CD2, TRIM4, ENGASE, ZNF611, SCAMP1, CAST, GIT1, WDR11, MINK1, SETDB2, SCP2, PDPN, SCGB2B2, ERP29, ATR, HUS1, RPL31, OLA1, SCLY, TAS2R9, SLC35D4, COQ2, NOP53, CCDC169-SOHLH2, CEBPZ, SRPK1, UTP23, USP14, METTL21A, RPS20, NPIPA5, TMEM39A, CCT3, TNFRSF11B, AKR1E2, TMEM18, TSPOAP1, DDX59, SHPK, C2orf92, POGK, RERE, DOCK7, SFXN2, ZNF585A, ZNF605, CYB5A, ST6GALNAC5, CABCOCO1, ASAH1, MRPL38, SNX32, RFT1, ABHD4, APIP, TIMM10, TRPC4AP, LEPR, RFC3, YWHAB, PCDHB10, RABGAP1L, ATXN2L, ERCC6, KRI1, TSPAN3, LRIG2, RABEP1, HS2ST1, CPLANE2, FAM221A, MAPK3, LETM2, CTSF, SLC7A9, ST3GAL3, MRPL43, NEDD9, DNAH6, RPS14, A3GALT2, RRP7A, SCAP, TEP1, ANKRA2, GOSR2, DPF1, ADAT1, PLCD4, OGFOD3, SKIC3, FLCN, TMEM97, DDX19A, BACH1, ZFR2, LETMD1, PPM1B, PAN2, KCNIP3, ATRNL1, ARL6IP4, HEATR3, MAPRE3, YME1L1, VN1R1, PIGN, CPLANE1, BANF1, MAU2, RBM33, TTC38, ARSB, PASK, RAB5A, UBC, GALK2, ABCC8, ALDH3B1, ANKRD13B, KNCN, PPIE, PROM2, SENP6, KIAA1143, RAPGEF6, SIDT1, LRRC61, C9, ZFP30, ANGPTL1, DNAJC18, OMA1, ATP5PF, GTF2H2C, CAMSAP1, MFF, SELPLG, MTCH2, TNFRSF14, STMP1, PARG, CLYBL, CUL9, AIRIM, ZC3H8, IFT38, SLC2A8, PIK3C2G, SLC5A4, DCUN1D2, ADAM20, DEUP1, IKZF4, TAF1B, CRLF3, SLCO4C1, POLE4, CACNG5, BIRC2, MFAP3, CAPNS1, LUC7L, SPG7, BTBD16, AMN1, QRSL1, TFB1M, ZNF283, LCLAT1, APC2, C1QTNF6, DNAH5, PHYKPL, FBXL2, ME3, TOP3B, LIG3, UBAP2, FAM227A, NPIPB5, CRCP, CHRNA5, ACD, OR4F21, NMNAT3, CLK4, TAS2R43, NXF1, DGKI, SLCO2B1, NUP54, SPECC1L, SCUBE1, MRPL23, CWC15, TRDMT1, UHRF2, GINM1, CFHR1, YWHAH, RELCH, GTF2A1L, ATP8B4, ZNF195, TAF6, EIF3H, MRPL55, ZNF718, ERCC3, ARHGAP33, TAS2R8, ARPC5, POLR1B, BLOC1S2, ZNF66, SGTA, ZNF266, CCDC90B, GUF1, TAS2R30, NARS2, ZNF737, MAD1L1, WSB1, MDM2, PILRA, RPL22L1, ACP6, ANAPC1, WWP2, DMAC2L, TBCA, ZNF559-ZNF177, FUZ, PDXDC1, FBXL4, TUBA1C, NDUFA10, COQ7, NELL2, GCFC2, HS1BP3, DZIP3, ASCC3, SOHLH2, PKIA, AGA, ATP5MC3, SRGAP2C, TRAP1, PRELID1, QRICH2, RBM25, ELN, RGR, FAM229B, GTF2F1, XKR9, PSMC3IP, POLE, DBP, SPAG16, ZBTB37, DPY19L2, RPN1, MACF1, CLNS1A, TUFM, NEK11, IFT22, ELP2, TATDN3, STXBP1, SPTAN1, PGBDF, NUDT14, NSUN2, RTF2, PACSIN2, CYP4V2, TM2D2, SFR1, KIAA1755, TMEM165, MAP2, MRPL19, NRDC, PKN3, PACRGL, ABCB6, MTCL1, COL28A1, PYROXD1, NAIP, TC2N, ZNF117, NT5DC2, ARL5B, LSM5, RPTOR, YAF2, CAMLG, TASP1, COA8, EBNA1BP2, MEGF10, GLUD1, HLF, CKAP2, NADSYN1, MBTPS1, PMS1, CMC2, VPS41, AKAP9, NPHP3, TEKT3, WDR83, EEF1AKMT3, PCYT1A, WDR55, AHCYL2, DNAAF4, DOCK1, CRELD1, THEM6, ZNF717, ZNF736, ACSL6, RPL7L1, LYSMD4, NT5C3B, PEG10, SCARB2, ACOT13, TAS2R14, ZNF429, MGME1, AASDH, CTSA, ZNF483, DCAF16, SEC31B, FADS3, PCDHB11, RNF217, ZC2HC1A, PHLPP2, KAT7, ZNF684, ZSCAN21, SCLT1, ETF1, ZNF660, C1GALT1, CLPTM1L, DCAF4, GCN1, GOT2, CEP104, MALT1, PDZD7, LRRFIP1, DRICH1, TMEM63C, ZC3H11A, RHOF, MTRFR, REXO2, PHGDH, SGCB, TAS2R5, RNASET2, CNMD, FAABTP, ELAC2, RPS17, SLC36A1, FAM114A2, ZNF141, ZNF669, ZNF606, MAN2C1, PSMD2, PHLDB2, SMDT1, SLCO1C1, UBE2D3, DCP2, GNMT, TVP23C-CDRT4, BKGD, DDOST, DECR2, MRE11, ADCK1, PUS3, ALG8, UTP18, NPRL3, LMO7, NDUFAF7, CNKSR1, SNX16, IFT70A, WBP2NL, STYXL1, WNT3, TMEM263, DYNC2I1, CTDSPL, OAS3, GTF2H5, NDUFB2, GALC, LRRC63, KLHL23, TMED9, MGAM2, GSTT2B, COX10, MMP24OS, BMS1, ZBTB46, MICALL1, ZFP28, ROBO3, COL9A3, NAPRT, CSDE1, FAM187A, NAALADL2, PRXL2A, ZNF596, OBSL1, ANXA9, FAM13A, BABAM1, PGS1, ZNF701, ZXDC, SH3YL1, MSANTD2, CELSR3, TRIM66, GOLGA8B, SLC35C1, FHIP1A, FPGT, CENPC, MAPKAPK5, MAP4, ILDR2, DPYSL3, THEM4, SUPT5H, UBXN11, NUDT2, AVEN, RBBP6, NUP107, RAB24, NUP42, POMC, ANAPC2, ANKRD18B, LMBR1L, AK3, BIVM, ZNF667, CR2, LDAF1, MRM2, RNF175, PRRC2C, PRELID3A, SUMF1, MLH3, UMPS, SOS2, PTPRD, HMGCLL1, CYP2C8, ZNF774, NEK4, TOMM7, KHK, RNF34, VASH2, KLRC2, GLB1, KLHDC8A, RCHY1, RPSA, HFM1, CTSZ, KLRC1, RFNG, VAPB, CFAP210, COPS3, FNDC4, TPM1, SEC22C, PMS2, MYF6, DDX60L, POGLUT1, TBC1D2B, MMAB, MYBBP1A, SCAMP3, FAIM, AKR1A1, NPIPB13, NSF, CWF19L1, DDT, H4C16, CATSPER2, CDK10, ITGAV, OR7D2, RSRP1, AMT, TMEM231, TMPRSS7, TIE1, FIGNL1, TBC1D31, PFKM, ZNF568, FPGS, CTSS, MRAS, PARP3, RPS21, MROH6, PPP1R13B, INO80E, TBC1D23, TRIM69, POLR2A, PEX6, RPL27A, TEPSIN, PIGU, ENPP5, ERICH1, SLC25A24, PNKP, CEP57, FARP1, CYBC1, GABRB3, STT3B, GSTO2, ZDHHC1, ZBTB49, RGPD8, VWDE, DEPDC1B, TBC1D22A, CSNK1E, GNS, CCND3, MOK, MTMR10, RPL12, KLHL1, ZNF875, ZNF707, DNAJC7, TAS2R7, ZNF346, SPAG5, KRABD2, EPCIP, PRKD2, VAT1, NDUFS3, SRSF10, TSFM, ADPRM, NDUFAF6, PRKAB2, KNOP1, ANKLE2, TOR3A, ZNF624, ZNF493, DRC4, PRPH2, ULK4, SFI1, NQO2, MTHFSD, NME6, AKR1C2, MKKS, NBPF3, KPNB1, EIF1AD, LONP2, EIF3C, DNAH7, ZNF257, RNH1, UPP1, MTUS2, ZDHHC7, PICALM, TPGS2, ZNF713, AKAP13, PRH2, TBL1XR1, SULT1A1, GSTP1, ATP6V0A1, AVL9, TMOD3, TAF1D, SAV1, NINL, SRR, CEP43, RPL6, GLT8D1, XRCC1, MCM6, MNDA, SPATA24, DNAJA3, SIGIRR, AHCTF1, RMDN2, NDUFAF4, CABLES2, ITGB1BP1, LPP, FBXO7, NAA50, SPG21, CPSF1, KIAA0319, PUM1, TLR1, CC2D1B, RPS6KC1, HSF1, SPINK9, CDC16, METTL15, HPS1, CD200, MBP, METTL13, RAD51C, PBX1, METTL2B, ZNF552, TANC1, CALD1, DCLRE1B, CDC42, ST18, TMEM216, P2RX5, GOLGA6L10, RPP40, ZNF440, PCSK6, PRIMPOL, CCDC57, POLD2, IGFLR1, MYO9A, KNSTRN, DENND1B, CCDC137, TPRKB, VPS28, ARL17B, STOX1, SLC68A1, CDK5RAP3, ZNF91, DNM1L, ACADM, ATG12, RUVBL1, SLC5A11, TRAPPC10, MTBP, ACTN1, SMIM8, METTL27, NIPSNAP1, ETFRF1, GPSM2, DMPK, TYW3, UBQLNL, LEKR1, ZNF638, ZNF730, SLPI, VRK1, ARHGEF37, MZT1, NSMAF, SRGAP3, PLSCR4, STX19, RBM11, DBR1, RASSF6, SLC35E2B, NAMPT, STPG2, ANKRD26, FTCD, CD151, SLC3A2, ZSWIM7, WDR73, CBY1, NACA, ZNF32, ATXN3, STXBP4, POLR1A, GRHPR, PSMA2, TSEN15, GFPT2, RPL13, MRPL13, SLC11A2, ZNF25, CGN, IHO1, CYP2D7, SPECC1, KLHDC4, ARPC3, STRC, COQ8A, TCF25, DRAM2, CAND1, UFSP2, TAMM41, UVSSA, SNRPC, GANC, GOLGA6L4, PPIL3, EFCAB5, PSME2, PIWIL2, ANKRD12, ATP5MK, PAIP1, BOC, CAMK2D, ZNF589, PDLIM4, BARD1, LTBP4, ADAM10, DRC8, RNFT1, AGAP6, LRWD1, SEC11C, SLC12A7, SYVN1, CHTOP, COX15, MACROD2, TP73, PPP1R7, SDHC, NPY5R, FPGT-TNNI3K, DNAJC15, STPG1, KALRN, SIK3, TMBIM4, PRPF8, SUN1, ATXN2, SLIRP, NAP1L4, SNX19, MECR, GPS2, PRRX1, UQCC1, FAAH, PIGH, MRNIP, AKIP1, VGLL4, NIBAN3, NRG4, MOV10L1, CCDC13, SIRAL2, FOXRED1, CTTN, RPL28, PEX39, STXBP3, CNTROB, EFHB, GTF3C1, KCTD7, IQCN, PAM, RDH13, PCDHA10, RPS2, FAM228B, MIOS, HDDC2, MAST2, U2AF1, DNAAF1, RNF13, LTA4H, IRAK1BP1, HMGN1, APPL2, ST7, RPS9, NBEAL1, ORMDL1, PRKD3, DUSP22, RIBC2, COG8, POPDC2, AOPEP, TXNDC15, SYNE1, MRC2, BRICD5, TPST2, SLC25A32, SIK1, SRP54, GNAI2, CEP41, NOP56, EIF6, WDR19, ACTR1A, FREM1, ARL16, MAP3K10, ZKSCAN7, CENPU, TRPT1, ITGB2, MFSD1, CDRT4, NUDCD2, PTGR3, CCDC66, SLC30A9, GTF2IRD2, DDX11, ACTR10, BRWD1, MUC20, BMPR1A, HOMER2, ALDH8A1, BET1L, ANKRD36B, ARPC5L, RPUSD3, BOD1L1, REPS1, IAH1, TXNL4A, UTP4, LSG1, MTHFS, TDG, ARL17A, GRAMD1B, TMEM178B, ZNF177, TVP23C, ARPC2, GFM1, FOLH1, PRPF18, USPL1, EPB41L4A, HES6, ANKFY1, C17orf75, EXOSC7, PCDHB3, MZT2A, AMD1, FBXO15, THRB, EIF4E2, ZNF331, C7orf25, ATP6V0E2, SENP2, ZNFX1, FTSJ3, TBCK, EIF3E, STK16, CEP44, BATF3, EIF2AK1, LGI1, FIRRM, SFXN4, TCAF2, NHERF2, LAMTOR4, SMPD4, LYRM2, SLC25A34, KLHL24, ZNF800, ZNF880, ACCS, FBXL13, ZNF695, AGBL3, CLXN, RPLP0, COPA, C6orf62, HAGH, CCDC188, CDC26, ZNF514, FMN2, STK24, HBG1, SPATC1L, KIF25, WDR27, IFIT1, BRPF1, CALCOCO2, STAG1, SNX21, RABL2B, PDIK1L, ZNF83, PDE4B, ERCC8, CC2D2B, ZNF432, CNDP2, STAU2, TNNI3K, FAM120AOS, ZNF544, VTA1, KTN1, PPIG, CDC123, NASP, LBH, NDUFB1, NPEPPS, DCAKD, CHMP1A, NAV1, PMF1, PWP2, MTRF1L, ACOT2, PLSCR3, RNF8, NUTM2B, TMEM80, SLC27A6, RASSF4, PIK3R1, GRK4, MAPK6, VIRMA, METTL8, CYP2D6, GIGYF2, OAS1, MOGAT1, THAP3, PIGP, XPNPEP3, PCDHA7, ITGB3BP, ADCY7, TMEM9, PCM1, NPIPB2, CEP250, CTSB, IL7, GATC, RFC1, SCAMP5, HACE1, MAPK12, CLEC18A, THPO, DSG2, MTRR, BDH1, ZNF107, TEX10, RAB23, ASNS, KANSL2, RPL41, ZNF534, MRPS18C, GSDME, SUPT6H, MANEAL, SEM1, RIC8A, HEMK2, HERC3, HDHD2, RABGEF1, COA4, DLD, NPIPB12, ZNF578, PLA2G4B, SEC22A, NIT2, MRPS9, IFT88, TAS2R50, CD46, LRP12, TYW5, CCDC116, USP8, PCDHA8, B4GALT4, DDTL, SYTL2, ALMS1, PSMD6, MAPKAPK3, DHRS1, CHP1, CCDC32, NOP2, PRELID2, SKA2, L3MBTL3, MRPL42, RSU1, NAAA, ZNF276, GRAMD1A, MASTL, NSMCE1, MUC1, CLCN6, LIAT1, LRTM2, C15orf40, GNB2, PAAF1, FBXL17, PPHLN1, DNAJC24, RPL17, BORCS7, ADGRB3, TMEM232, COX7A2L, JAZF1, ICE2, CFL1, ACSBG1, GOSR1, GLIPR1L2, DTWD1, ACAA2, TOR1AIP1, ACADSB, POLR3D, ELP5, ATG13, PHF14, ZNF442, EARS2, PPP2R5C, SLC12A9, ATG10, SYT1, PXDN, MAK, MRPL27, ZNF318, GNL3, BRI3, ZNF541, BBOF1, TM2D3, RSRC2, MED24, IQCH, AKR1C1, PHOSPHO1, NACC2, PYROXD2, FDPS, DGLUCY, ZNF738, DKKL1, PSEN1, ZNF208, LYRM9, ACTR8, RPL8, PTPRS, LRRC57, CYP4F12, L2HGDH, LTAP1, SPICE1, LRPPRC, PSMD14, PAXX, ZNF181, EIF2A, PPFIA1, LRRIQ3, TMA16, SLC19A1, GNPTAB, HBS1L, ZNF251, COMMD1, SERF1A, RPRD1A, LANCL1, DNAAF2, SEC31A, KANK3, CHN2, PTP4A2, SNUPN, ARAP3, SETD4, ZNF30, THOC1, CCDC122, ITPRIP, LRRC37A, RARS1, CCNY, PARVA, TMEM184B, GYPE, TASOR2, PLTP, RSPH4A, MYO1D, ZP3, PSMB5, BUD23, COG4, TGIF1, NSA2, DLST, PCGF3, TRPV1, ZNF98, SAXO2, DHFR, TRAPPC6B, CORO1B, MAST1, PDHX, MPDZ, RMDN1, ZDHHC3, RRH, ALG6, NME7, KDSR, NMRAL1, SAC3D1, MICAL1, BCAS3, CEP164, AACS, ABI3BP, PARP1, MTNAP1, UEVLD, NODAL, CUZD1, FAM120B, LARS1, TFAP4, SEMA3A, YPEL3, PCSK4, ZSCAN18, HSPA9, ERMARD, SENP7, CFAP44, PNMA2, PIAS4, SOCS2, LSS, MARK3, EXOC7, SLC35F5, PREX1, ADGRD1, NSUN4, ELMOD2, BNIP3, LDAH, YEATS2, SIGLEC6, PEAK1, MEAK7, SRRT, MUS81, COMMD6, BRF1, CDK5RAP1, PREPL, SMURF2, OSGEP, HADH, ZNF23, ZNF124, SUSD1, CHD1L, POLR2I, PENK, MS4A7, FAM117B, ACAT1, ETFDH, SPTBN4, PPIL2, LRRC37B, IRF5, PPP1CB, MAPT, ZNF37A, TXNDC17, TDRD6, PSMD13, PRDX2, NPIPA1, OS9, TMEM108, ITGB8, MTO1, STK33, AGFG1, CTNNBL1, UBQLN3, THNSL2, ZBTB7B, BCLAF1, SNTG2, SH3BP5, ZNF211, DCAF13, NKAIN4, GPBP1L1, SYNGR1, ORC4, YBEY, USP40, BCR, CCZ1B, TYW1, PRH1, ZNF573, POMT1, POC5, NAPG, PPFIA2, CSNK1D, GATD3, EXOC6B, SLC9C2, TUBB6, RPS26, C20orf203, KNTC1, ST6GAL2, TOP1MT, NDUFS5, DMTF1, ENC1, FOXD4L1, TAF1C, RAB5B, SLC75A1, MPHOSPH6, DSCC1, CHST3, IL17RC, SMAD4, KYAT3, HSP90AA1, ERV3-1, CPSF6, CISD1, FEZ1, ABHD12, MAGI1, LCMT1, SPIRE2, MRPS21, NAPB, ZNF696, DNAJA1, HINT1, UGGT2, RNASE10, PSMA4, ZNHIT3, LIMS1, COX20, BCS1L, GPATCH2L, SGSM3, DDX43, CDC7, FAM149A, USP36, SPMIP8, QTRT2, ZFYVE19, ALDH2, DHX36, METTL3, CYREN, AXIN2, MGMT, ENOSF1, SOD2, AP3B2, CDK7, PRMT7, XRCC4, TSPAN15, DPH1, ZNF587, TMEM62, VPS53, SNAP29, UPK3B, PUS1, CXCL9, KIF16B, ACSF2, TTC23, UQCRH, PPCDC, LDHAL6A, ZNF273, RPS16, LUC7L2, GLCCI1, POMZP3, TMTC4, PRTFDC1, FMC1, ZNF286A, XRCC5, ERAP1, NME1-NME2, CMTM1, KLHL29, HHATL, PUF60, PAFAH1B1, NRF1, DDX55, ZNF175, C12orf60, CEP76, ZNF554, MIDEAS, KXD1, MAST4, ZNF772, AGL, TNFRSF12A, LONRF2, ZCRB1, CCDC40, PARL, PTGR2, ACO1, ABCB9, HLCS, TTC32, DDHD2, RCVRN, ROPN1B, MYO6, AAGAB, PKNOX2, SMG7, CYP51A1, SGMS1, TOR2A, GUCA1B, ZNF577, ECI2, ZNF410, TIGD6, PLA2G15, RETREG2, CAMK2G, UNC50, ANKRD36, RBM19, SEMA3G, NMRK1, SCG5, RBIS, FSIP2, ARNT, C6orf163, BBS7, POC1B, GPN1, DNAJC9, TBC1D2, TMEM132A, MTG1, GHR, HYCC1, STON1-GTF2A1L, GDAP1, FANCL, CCDC102B, POP4, MAPK8, PGM2, WARS1, ERC1, PLRG1, DST, ICA1, COA1, DYNLT2B, TSN, UQCC6, RPP14, THUMPD3, OR9A4, NIFK, SLC20A2, RBM39, SAT2, HBG2, RBM23, KCTD10, LZTR1, CFAP97, PDE2A, NLRP2, THAP5, DEMA1, TEX264, ZNF85, PRSS55, DPH3, TIMM44, RPL14, ERGIC3, BBS9, PKDREJ, TMEM230, DNAAF19, ARL6IP6, PXYLP1, PLGLB1, INPP4A, MFSD2B, DNALI1, PTCD1, GALNT16, C1QTNF3, SSBP1, ODR4, INTS1, CCDC14, ZNF79, SUPT3H, IFT52, ADD2, AK9, RPL36AL, MSMO1, CUBN, CCM2, CCDC7, SLC2A9, ARHGAP27, MYRFL, ETFA, COL15A1, PIBF1, NDUFV2, BRD8, RGS14, IGSF10, RBPJ, POFUT3, NPC1, DIDO1, ADAM15, ZNF419, RMDN3, RALGAPA1, GNL2, TCP11L1, ADAM17, TAS2R10, EFEMP2, AGBL2, PROSER1, EIF3G, RUNDC3A, CEP192, C9orf72, PI4KA, PTPA, EIF4E, CERS5, ZNF626, NIP7, RCBTB1, TRIM13, FAM161A, RPH3AL, CAPN9, RIC3, PRMT8, KIFC3, GOLGA8K, FLNB, FANCA, ZNF132, NAGA, ZNF93, GJC1, TMEM161B, ZDHHC19, KCTD9, ERI2, TNKS, DGKD, IFI44L, LINS1, MICAL2, MAPK13, TMEM50B, VPS13A, CPNE1, ROCK2, CCDC15, PLAG1, SDCCAG8, TMC1, ATP5MC2, HARS1, ALDH3A2, C5orf63, LRRC37A2, PIK3IP1, ACP1, FAHD1, GNPAT, MST1R, RPS27L, TRAPPC12, DNM1, SMARCE1, STARD10, CENPP, SMUG1, INPP1, NPIPA3, PHLDB3, SAMM50, ZNF682, DOC2A, SLC37A1, NFATC2IP, IGF1R, LRRC8C, AKR1C3, NBPF11, MAP3K19, SYT13, KLC1, HNRNPK, ASIC3, GET1, GSTM1, TRAF1, EIF2B2, MCCC2, ZNF226, ETHE1, ZBTB1, CERS2, ADAMTS7, ZNF84, SECISBP2L, ZFYVE27, MC1R, MERTK, YTHDC2, RPGRIP1L, SUOX, NEK3, RAD54B, SCAPER, NT5DC3, POLR1E, LINC02210-CRHR1, JMJD7, OSCP1, RP9, LGALS8, CHRNB4, HSP90B1, DSE, SYNRG, NCALD, LRFN5, BCO2, SLC25A23, SCO1, PCDHA9, WDR41, MRPS25, TNK2, SPAG9, ZNF641, ZNF708, ABCA12, CEBPG, YIPF1, SDSL, ATPAF1, HDGF, PRODH, H2BC18, SLC38A12, B3GALT6, NPIPB6, POLL, GTF2H2, MRPL52, IFI44, ZNF835, MICU1, DYRK4, CCDC163, N4BP2L2, NECAP2, OPA1, CNOT9, TTC21A, AHI1, GLT8D2, ITIH4, RPS23, CCDC82, STX2, GNPDA2, MORN4, RBFA, NOMO1, SNAP91, ODF2L, ZNF597
Column: EMS118268-supplement-Data_Set_1.xlsx-Supp_Table_2-Unnamed_2; EMS118268-supplement-Data_Set_1.xlsx-Supp_Table_4-Unnamed_2; EMS118268-supplement-Data_Set_1.xlsx-Supp_Table_6-Unnamed_2; EMS118268-supplement-Data_Set_1.xlsx-Supp_Table_8-Unnamed_2; EMS118268-supplement-Data_Set_1.xlsx-Supp_Table_10-Unnamed_2
Caption: on fetal brain expression are associated with schizophrenia at a Bonferroni-corrected P < 0.05 (**Supplementary Tables 1 and 2**)

Genes (51): ZBTB37, CYP2D6, SMDT1, ARL6IP4, LETM2, MARK3, KNTC1, LRRC37A, CDK10, RSRC2, YPEL3, PCDHA10, PCDHA8, DOC2A, SNX8, SRA1, WDR55, COA8, SNX19, LRRC37A2, MAPK3, NSF, PCDHA7, FAM221A, CHMP1A, PCDHA2, SLC30A9, INO80E, KLC1, MTRFR, NAGA, ARL17B, NIP7, SLC9C2, RPS17, WBP2NL, SDCCAG8, GOLGA6L4, COG8, KANSL1, HSPA9, ST3GAL3, GNL3, SLC35G2, DDHD2, MAPT, ABCB9, LINC02210-CRHR1, MRM2, GLT8D1, PSMA4
Column: EMS118268-supplement-Data_Set_1.xlsx-Supp_Table_11-Unnamed_2
Caption: on fetal brain expression are associated with schizophrenia at a Bonferroni-corrected P < 0.05 (**Supplementary Tables 1 and 2**)

Paper: PMC7611670 (part 2 of 2)
